Source: Rummagene, which extracts columns of genes from supplementary tables. Genes are given as human symbols even where the study used another organism, and not in the table's order.

Genes (2487): AAAS, AACS, AAGAB, AAMP, AARS1, AARS2, AARSD1, ABCA1, ABCB10, ABCB8, ABCC1, ABCC2, ABCC3, ABCD3, ABCE1, ABCF1, ABCF2, ABHD12, ABHD14B, ABHD16A, ABI1, ABR, ABRAXAS2, ABTB3, ACAA1, ACAA2, ACACA, ACACB, ACAD8, ACAD9, ACADSB, ACADVL, ACAP2, ACAT1, ACAT2, ACBD3, ACBD5, ACIN1, ACLY, ACO1, ACO2, ACOT1, ACOT13, ACOT7, ACOT8, ACOT9, ACP1, ACSF2, ACSF3, ACSL1, ACSL3, ACSL4, ACTBL2, ACTG2, ACTMAP, ACTN1, ACTN4, ACTR2, ACTR3, ACYP2, ADA, ADAM9, ADAR, ADD1, ADK, ADO, ADRM1, ADSL, ADSS2, AFG3L2, AGFG1, AGK, AGO2, AGPAT5, AGPS, AGR2, AGTRAP, AHCTF1, AHCY, AHCYL1, AHNAK, AHNAK2, AHSA1, AHSG, AIFM1, AIFM2, AIMP1, AIMP2, AIP, AK1, AK2, AK3, AK4, AK6, AKAP1, AKAP13, AKAP17A, AKAP8, AKAP8L, AKR1B1, AKR1B10, AKR1C2, AKR1C3, AKT2, ALB, ALCAM, ALDH16A1, ALDH18A1, ALDH1A1, ALDH1B1, ALDH2, ALDH3A1, ALDH3A2, ALDH3B1, ALDH7A1, ALDH9A1, ALDOA, ALG1, ALG13, ALG3, ALG6, ANAPC2, ANKFY1, ANKHD1, ANKLE2, ANLN, ANXA1, ANXA10, ANXA11, ANXA13, ANXA2, ANXA3, ANXA4, ANXA5, ANXA6, ANXA7, AP1B1, AP1G1, AP1M1, AP2A1, AP2B1, AP2M1, AP2S1, AP3B1, AP3D1, AP3M1, AP3S2, APEX1, API5, APMAP, APOB, APOE, APOL2, APOO, APOOL, APRT, APTX, AQR, ARAF, ARCN1, ARF4, ARF5, ARF6, ARFGAP1, ARFGEF3, ARFRP1, ARGLU1, ARHGAP1, ARHGAP12, ARHGAP18, ARHGEF1, ARID2, ARIH1, ARL2, ARL2BP, ARL3, ARL6IP4, ARL8B, ARMC10, ARMCX3, ARPC1A, ARPC1B, ARPC2, ARPC3, ARPC5, ASNS, ASPH, ATAD1, ATAD3A, ATE1, ATG16L1, ATG3, ATG7, ATG9A, ATIC, ATL2, ATL3, ATOX1, ATP13A1, ATP1A1, ATP1B1, ATP2A2, ATP2B1, ATP2C1, ATP5F1A, ATP5F1B, ATP5F1C, ATP5MG, ATP5PB, ATP5PD, ATP5PO, ATP6V0A1, ATP6V0D1, ATP6V1A, ATP6V1B2, ATP6V1C1, ATP6V1G1, ATP6V1H, ATP7A, ATXN10, ATXN2, ATXN2L, ATXN7L3B, AUP1, AURKB, AXL, AZGP1, B4GALT4, BABAM1, BABAM2, BAG2, BAG3, BAG6, BAIAP2L1, BAK1, BAZ1A, BAZ1B, BAZ2A, BCAP31, BCAS2, BCL2L1, BCLAF1, BET1, BICC1, BIRC6, BKGD, BLVRA, BLVRB, BMS1, BNIP3L, BOLA2B, BOLA3, BOP1, BORCS6, BPNT1, BRAT1, BRD2, BRI3BP, BRIX1, BROX, BSG, BTBD2, BTF3, BUB3, BZW1, BZW2, C17orf75, C18orf32, C19orf33, C1orf174, C1orf35, C2orf69, C8orf33, C8orf82, CA12, CACYBP, CAD, CALML5, CALR, CALU, CAMK2D, CAMK2G, CAMLG, CAND1, CANX, CAP1, CAPG, CAPN1, CAPN2, CAPNS1, CAPRIN1, CAPZA2, CAPZB, CARD19, CARM1, CARS1, CARS2, CASK, CASP14, CASP3, CAST, CAV1, CBR1, CBR3, CBS, CBX3, CBX5, CBX8, CCAR1, CCAR2, CCDC191, CCDC51, CCDC6, CCDC85A, CCDC86, CCPG1, CCT2, CCT3, CCT4, CCT5, CCT6A, CCT7, CCT8, CD151, CD2BP2, CD44, CD9, CD99, CDC23, CDC27, CDC37, CDC42, CDC42BPB, CDC73, CDK1, CDK5, CDK5RAP3, CDK7, CDK9, CDKN2AIP, CDS2, CEBPB, CEBPZ, CELSR1, CENPB, CENPF, CEP131, CEP290, CERS2, CERS6, CFAP20, CFAP57, CFL1, CFL2, CHCHD3, CHCHD4, CHD4, CHEK2, CHERP, CHMP1A, CHMP6, CHORDC1, CIAO1, CIAPIN1, CKAP4, CKAP5, CLASP1, CLASP2, CLCC1, CLDN1, CLIC1, CLIC4, CLINT1, CLP1, CLPB, CLPTM1, CLPTM1L, CLPX, CLTA, CLTC, CLUH, CMAS, CMBL, CMC4, CMPK1, CNBP, CNN2, CNOT1, CNOT11, CNOT12, CNOT3, CNP, CNTN1, COASY, COG5, COG8, COL9A1, COLGALT1, COMMD2, COMMD9, COMT, COMTD1, COPA, COPB1, COPB2, COPG1, COPG2, COPS3, COPS4, COPS5, COPS7B, COQ3, COQ6, COQ8B, CORO1C, COTL1, COX4I1, COX5A, COX5B, COX7A2L, COXFA4, CPD, CPLX2, CPNE1, CPNE3, CPNE7, CPNE8, CPOX, CPPED1, CPS1, CPSF1, CPSF2, CPSF3, CPSF6, CPSF7, CPT1A, CPT2, CRIM1, CRIP1, CRYZ, CS, CSDE1, CSE1L, CSK, CSNK1A1, CSNK2A2, CSRP1, CSTB, CSTF1, CSTF3, CTBP1, CTBP2, CTNNA1, CTNNB1, CTNND1, CTPS1, CTR9, CTSB, CTSD, CTSL, CTSZ, CTTN, CTU2, CUL1, CUL2, CUL3, CUL4A, CUL4B, CYB5A, CYB5B, CYB5R1, CYB5R3, CYBC1, CYCS, CYFIP1, CYP24A1, CYP2S1, CYP4F11, CYP4V2, CYP51A1, CYRIB, CYSTM1, DAD1, DAGLB, DAP3, DARS1, DARS2, DBN1, DBNL, DCAF7, DCBLD2, DCD, DCPS, DCTD, DCTN1, DCTPP1, DCXR, DDB1, DDHD2, DDOST, DDX1, DDX17, DDX18, DDX20, DDX21, DDX23, DDX24, DDX27, DDX39A, DDX39B, DDX3X, DDX41, DDX42, DDX46, DDX47, DDX5, DDX50, DDX52, DDX54, DDX56, DDX6, DECR1, DECR2, DEF6, DEK, DENR, DGUOK, DHCR24, DHCR7, DHFR, DHRS1, DHRS3, DHRS7, DHX15, DHX29, DHX30, DHX33, DHX36, DHX9, DIAPH1, DIDO1, DIP2A, DIS3L2, DKC1, DLAT, DLD, DLST, DMAC2, DNAAF5, DNAH3, DNAJA1, DNAJA2, DNAJB1, DNAJB12, DNAJB14, DNAJC10, DNAJC11, DNAJC13, DNAJC2, DNAJC5, DNAJC7, DNAJC9, DNM1, DNM1L, DNM2, DNMT1, DNTTIP2, DOCK10, DOCK4, DPAGT1, DPH6, DPM3, DPYSL2, DPYSL3, DRG1, DRG2, DSG2, DSP, DST, DSTN, DTYMK, DUS2, DUT, DYNC1H1, DYNC1I2, DYNC1LI1, DYNC1LI2, DYNLL1, DYNLL2, EARS2, EBNA1BP2, EBP, ECH1, ECHS1, ECPAS, EDC3, EDC4, EDIL3, EEF1A2, EEF1B2, EEF1D, EEF1E1, EEF1G, EEF2, EFHD2, EFL1, EFTUD2, EGFR, EGLN1, EHD1, EHD2, EIF2A, EIF2AK2, EIF2B1, EIF2B3, EIF2B4, EIF2D, EIF2S1, EIF2S2, EIF2S3, EIF3A, EIF3B, EIF3D, EIF3E, EIF3F, EIF3G, EIF3H, EIF3I, EIF3J, EIF3K, EIF3L, EIF3M, EIF4A1, EIF4A3, EIF4B, EIF4E, EIF4G1, EIF4G2, EIF5, EIF5A, EIF5B, EIF6, ELAC2, ELAVL1, ELMOD2, ELOB, ELOC, ELOVL5, ELP4, EMC1, EMC4, EMC6, EMC8, EMD, EML4, EML5, EMSY, ENO1, EPB41L1, EPDR1, EPHA2, EPHX1, EPRS1, EPS8, EPS8L2, ERAL1, ERAP1, ERBB2, ERCC3, ERCC6L, ERGIC1, ERGIC3, ERH, ERI3, ERLIN1, ERMP1, ERO1A, ERP29, ERP44, ESYT1, ESYT2, ETF1, ETFA, ETFB, ETHE1, EWSR1, EXD2, EXOC1, EXOC4, EXOSC1, EXOSC10, EXOSC6, EXOSC8, EXOSC9, EZR, FABP5, FADS1, FADS2, FAF2, FAH, FAM114A2, FAM120A, FAM133B, FAM91A1, FANCD2, FANCI, FAR1, FARSA, FARSB, FASN, FASTKD4, FASTKD5, FAT1, FAU, FBL, FBLL1, FBXL20, FBXO17, FBXO22, FBXW11, FDFT1, FDPS, FDXR, FECH, FEN1, FERMT2, FERRY3, FGF2, FH, FHL2, FHOD1, FKBP15, FKBP3, FKBP4, FKBP8, FLAD1, FLII, FLNA, FLNB, FLOT1, FLOT2, FLYWCH2, FMNL1, FMR1, FN3K, FN3KRP, FNDC3A, FNDC3B, FOXK1, FRY, FSCN1, FTO, FTSJ3, FUBP1, FUBP3, FUS, FXR1, G3BP1, G3BP2, G6PD, GAK, GALE, GALK1, GALK2, GALNT1, GALNT14, GALNT2, GALNT9, GANAB, GAPDH, GAR1, GARS1, GART, GATAD2A, GBE1, GBF1, GCLC, GCLM, GCN1, GDI2, GEMIN4, GEMIN5, GFM1, GFPT1, GFUS, GGCT, GHITM, GIGYF2, GINS3, GIPC1, GLDC, GLG1, GLOD4, GLRX, GLRX3, GLS, GLUD1, GMDS, GMPPA, GMPPB, GMPS, GNA13, GNAI1, GNAI2, GNAI3, GNAQ, GNAS, GNB1, GNB1L, GNB2, GNE, GNG12, GNL3, GNPAT, GOLGA2, GOLGA5, GOLGA7, GOLGB1, GOLPH3, GOPC, GPAT3, GPC1, GPC6, GPD1L, GPD2, GPHN, GPI, GPKOW, GPR179, GPRC5A, GPS1, GPX8, GRAMD1A, GRAMD1B, GRB2, GRB7, GRHPR, GRPEL1, GRSF1, GRWD1, GSDME, GSK3A, GSPT1, GSR, GSTK1, GSTO1, GSTP1, GTF2I, GTF3C1, GTF3C2, GTF3C3, GTF3C5, GTPBP4, H1-0, H1-2, H1-3, H1-5, H2BC26, H3-3B, H3-7, HACD3, HACL2, HADHA, HADHB, HARS1, HARS2, HAS1, HAT1, HAVCR1, HBA2, HCCS, HCFC1, HDAC1, HDAC2, HDGF, HDHD3, HDHD5, HDLBP, HEATR1, HEATR5B, HEBP1, HECTD1, HELLS, HERC4, HERPUD1, HINT1, HINT3, HIP1, HK1, HKDC1, HLA-A, HLCS, HLTF, HM13, HMGA1, HMGCL, HMGCS1, HMMR, HMOX1, HMOX2, HNF1B, HNRNPA0, HNRNPA1, HNRNPA2B1, HNRNPA3, HNRNPAB, HNRNPC, HNRNPD, HNRNPDL, HNRNPF, HNRNPH1, HNRNPH3, HNRNPK, HNRNPL, HNRNPM, HNRNPR, HNRNPU, HNRNPUL1, HNRNPUL2, HP1BP3, HPCAL1, HPF1, HPGD, HPRT1, HRNR, HSD17B10, HSD17B11, HSD17B12, HSD17B4, HSD17B7, HSD17B8, HSDL1, HSDL2, HSP90AA1, HSP90AB1, HSP90B1, HSPA14, HSPA2, HSPA4, HSPA4L, HSPA5, HSPA8, HSPA9, HSPB1, HSPBP1, HSPD1, HSPE1, HSPH1, HTATIP2, HTATSF1, HUWE1, HYOU1, IAH1, IARS1, IARS2, ICMT, IDE, IDH1, IDH2, IDH3A, IDH3B, IDH3G, IFIT5, IGF2BP1, IGF2BP2, IGF2BP3, IGF2R, IGLL5, IK, IL18, ILF2, ILF3, ILK, IMMT, IMP4, IMPA1, IMPDH1, IMPDH2, INA, INF2, INTS11, INTS9, IPO4, IPO5, IPO7, IPO9, IQGAP1, IQGAP3, IRF2BP1, IRF2BP2, ISOC1, IST1, ITGA3, ITGAV, ITGB1, ITGB4, ITGB5, ITM2B, ITPA, ITPK1, ITPR3, ITPRID2, ITPRIP, IVNS1ABP, JAK1, JPT2, JUND, JUP, KANK2, KARS1, KATNAL2, KDM1A, KDM2A, KDM3B, KDSR, KHDRBS1, KHSRP, KIF11, KIF16B, KIF23, KIF2A, KIF2C, KIF4A, KIF5B, KIFC1, KIFC3, KLC1, KLC2, KLK8, KNTC1, KPNA1, KPNA2, KPNA4, KPNB1, KRI1, KRT1, KRT10, KRT13, KRT14, KRT16, KRT17, KRT18, KRT2, KRT5, KRT6A, KRT6B, KRT7, KRT72, KRT77, KRT8, KRT85, KRT9, KTN1, KYNU, L2HGDH, LACTB, LACTB2, LAMA5, LAMC1, LANCL1, LANCL2, LAP3, LARP1, LARP4, LARP4B, LARP7, LARS1, LARS2, LAS1L, LASP1, LBR, LCLAT1, LDAH, LDHA, LDHB, LEMD3, LETM1, LGALS1, LGR4, LIFR, LIG1, LIG3, LIMCH1, LIMS1, LIN7A, LITAF, LLGL1, LMAN1, LMAN2, LMCD1, LMF2, LMNA, LMNB1, LMNB2, LMO7, LNPEP, LNPK, LONP1, LPCAT1, LPCAT2, LPCAT3, LPP, LRPPRC, LRRC41, LRRC47, LRRC59, LRRFIP1, LRRK1, LSM12, LSM14A, LSS, LTA4H, LUC7L, LUC7L2, LUC7L3, LUZP1, LYPLA1, LYPLA2, LYPLAL1, M6PR, MACROD1, MACROH2A1, MACROH2A2, MAEA, MAGED2, MAGT1, MAIP1, MALT1, MAN1B1, MAP1B, MAP2K1, MAP2K2, MAP2K3, MAP2K6, MAP4, MAP7D1, MAPK1, MAPK9, MAPRE1, MAPRE2, MARCHF6, MARCKS, MARCKSL1, MARS1, MARS2, MAT2A, MATR3, MAVS, MBNL1, MBOAT2, MBOAT7, MBTPS2, MCCC1, MCCC2, MCM2, MCM3, MCM4, MCM5, MCM6, MCM7, MCMBP, MCTS1, MCU, MCUB, MDH1, MDH2, MECP2, MEMO1, MEPCE, MET, METAP1, METAP2, METTL13, METTL15, METTL16, METTL2B, METTL9, MFF, MFN1, MFN2, MGME1, MGST1, MGST3, MIA3, MICAL2, MICU1, MICU2, MID1, MIF, MIPEP, MISP, MKI67, MLH1, MMS19, MOB4, MOCS2, MOSPD2, MPRIP, MPST, MPZL1, MRI1, MRM1, MRM3, MRPL10, MRPL11, MRPL12, MRPL19, MRPL27, MRPL3, MRPL37, MRPL38, MRPL53, MRPL54, MRPS15, MRPS18A, MRPS2, MRPS24, MRPS27, MRPS35, MRPS5, MRPS6, MRPS7, MRPS9, MRRF, MRTO4, MSH2, MSH6, MSN, MSRB2, MSTO1, MT-ATP8, MT-CO2, MTA2, MTCH1, MTCH2, MTDH, MTHFD1, MTHFD1L, MTHFD2, MTIF2, MTPAP, MTPN, MTREX, MTUS1, MTX1, MTX2, MUC5AC, MVD, MXRA7, MYADM, MYBBP1A, MYBL1, MYEF2, MYH9, MYL6, MYLK, MYO15B, MYO18A, MYO19, MYO1B, MYO1C, MYO1E, MYO5A, MYOF, NAA10, NAA15, NAA30, NAA50, NADK2, NADSYN1, NAE1, NAGK, NAMPT, NAPA, NAPG, NARS1, NASP, NAT10, NBAS, NBN, NCAPD2, NCAPG, NCAPH, NCBP1, NCEH1, NCKAP1, NCLN, NCOA1, NCOR2, NDC1, NDRG1, NDUFA10, NDUFA7, NDUFAF4, NDUFB11, NDUFS1, NDUFV1, NDUFV2, NEB, NEDD4, NEK9, NELFB, NEMF, NEMP1, NEURL4, NF1, NFIA, NFKB2, NFKBIA, NFS1, NFU1, NHERF2, NHLRC2, NHP2, NIBAN2, NIFK, NIP7, NIT1, NIT2, NKAP, NKD1, NKRF, NLE1, NLN, NLRP2, NME1, NME3, NNT, NOB1, NOC2L, NOC3L, NOC4L, NOL11, NOL7, NOLC1, NONO, NOP16, NOP2, NOP56, NOP58, NOSIP, NPC1, NPEPL1, NPEPPS, NPLOC4, NPM1, NPM3, NQO1, NR0B1, NR3C1, NRCAM, NRDC, NRP1, NSDHL, NSF, NSUN2, NSUN4, NSUN5, NT5DC1, NT5DC2, NTPCR, NUBP1, NUCB1, NUCLEOLIN, NUDC, NUDCD1, NUDCD2, NUDT1, NUMA1, NUMB, NUMBL, NUP107, NUP133, NUP153, NUP155, NUP160, NUP205, NUP210, NUP214, NUP35, NUP50, NUP62, NUP85, NUP88, NUP93, NUP98, NXF1, OAS3, OAT, OBSL1, OCIAD1, OCIAD2, OCLN, OCRL, ODAD4, ODR4, OGA, OGDH, OGT, OLA1, OPA1, OPTN, OSBP, OSBPL11, OSGEP, OTUB1, OVCA2, OXA1L, OXNAD1, OXSR1, P4HB, PA2G4, PABPC1, PABPC4, PACSIN2, PAFAH1B1, PAFAH1B3, PAICS, PAIP1, PAK1IP1, PAK2, PAK4, PALLD, PALS2, PANK4, PAPSS1, PAPSS2, PARK7, PARN, PARP1, PATL1, PAWR, PBK, PBXIP1, PC, PCBD1, PCBP1, PCBP2, PCCA, PCCB, PCID2, PCK2, PCM1, PCMT1, PCNA, PCYOX1, PCYT1A, PDCD11, PDCD2L, PDCD6IP, PDE12, PDE3A, PDF, PDHA1, PDHB, PDHX, PDIA3, PDIA4, PDIA6, PDK3, PDLIM1, PDS5A, PEF1, PELO, PELP1, PEPD, PES1, PEX11B, PEX14, PEX3, PFAS, PFKFB3, PFKL, PFKM, PFKP, PFN1, PFN2, PGAM5, PGD, PGK1, PGLS, PGM2L1, PGM3, PGP, PGRMC1, PGRMC2, PHB1, PHB2, PHF5A, PHGDH, PI4KA, PICALM, PIGK, PIGS, PIGT, PIK3C2A, PIP, PIP4K2B, PIP4K2C, PIR, PITHD1, PITPNB, PITRM1, PKD2, PKM, PKP2, PKP3, PLA2G4A, PLAA, PLCD3, PLCH1, PLD3, PLEC, PLIN2, PLIN3, PLOD2, PLP2, PLPBP, PLS1, PLS3, PLSCR1, PLXNB2, PM20D2, PMM2, PMPCB, PMVK, PNKP, PNN, PNO1, PNPLA6, PNPT1, POF1B, POLA2, POLD1, POLD2, POLD4, POLDIP2, POLDIP3, POLR1A, POLR1E, POLR2A, POLR2B, POLR3C, POLRMT, PON2, POP1, POR, PPA1, PPA2, PPAN, PPAT, PPIA, PPIB, PPIG, PPIH, PPIL1, PPIL2, PPIL4, PPM1A, PPM1G, PPME1, PPOX, PPP1CA, PPP1CB, PPP1R21, PPP2CA, PPP2R1A, PPP2R2A, PPP2R2D, PPP3CA, PPP3R1, PPP4R2, PPP5C, PPP6R1, PPP6R3, PRAF2, PRC1, PRDX1, PRDX3, PRDX4, PRDX5, PRDX6, PREB, PRELP, PREP, PRKAA1, PRKAR1A, PRKAR2A, PRKCA, PRKDC, PRKRA, PRMT1, PRMT3, PRMT5, PRP4K, PRPF19, PRPF3, PRPF31, PRPF38A, PRPF38B, PRPF4, PRPF40A, PRPF6, PRPF8, PRPS1, PRPS2, PRPSAP2, PRR14L, PRRC2C, PRRT1B, PRSS55, PRTFDC1, PRXL2A, PSAP, PSIP1, PSMA1, PSMA4, PSMA6, PSMA7, PSMB5, PSMC1, PSMC2, PSMC4, PSMC5, PSMC6, PSMD1, PSMD10, PSMD11, PSMD12, PSMD13, PSMD14, PSMD2, PSMD3, PSMD4, PSMD5, PSMD6, PSMD8, PSMD9, PSME1, PSME2, PSME3, PSMF1, PSMG1, PSPC1, PTBP1, PTBP3, PTCD3, PTDSS2, PTGES, PTGES2, PTGES3, PTGR1, PTGS2, PTK2, PTPN1, PTPN11, PTPN12, PTPN2, PTPN23, PTPRF, PTPRJ, PTRH2, PTRHD1, PTTG1IP, PUM1, PUM3, PURB, PUS1, PUS7, PWWP2B, PYCARD, PYCR1, PYCR3, PYGB, QARS1, QNG1, RAB10, RAB11B, RAB13, RAB14, RAB15, RAB18, RAB1A, RAB21, RAB27B, RAB2A, RAB32, RAB34, RAB35, RAB3D, RAB3GAP2, RAB5A, RAB5B, RAB5C, RAB6A, RAB7A, RAB8A, RAB8B, RABGGTB, RABL3, RAC1, RACK1, RAD50, RAE1, RAI1, RALY, RAN, RANBP1, RANBP10, RANBP2, RANGAP1, RAP1B, RAP2C, RAPGEFL1, RARS1, RARS2, RAVER1, RB1CC1, RBBP6, RBBP7, RBBP9, RBM14, RBM15, RBM25, RBM26, RBM28, RBM39, RBM4, RBMX2, RCC1, RCC2, RCL1, RCN1, RDH10, RDH11, RDH13, RDH14, RECQL, RECQL5, REEP5, RELA, REPS1, RER1, RETREG3, RETSAT, REXO2, RFC2, RFC3, RFC4, RFC5, RFT1, RHBDD2, RHOA, RHOF, RHOG, RHOT1, RHOT2, RIF1, RIOX1, RLIG1, RMDN3, RNF170, RNF213, RNH1, RNMT, RNPEP, RO60, ROR1, RP9, RPA1, RPAP3, RPE, RPF2, RPL10, RPL10A, RPL11, RPL12, RPL13, RPL13A, RPL14, RPL15, RPL17, RPL18, RPL18A, RPL19, RPL21, RPL22, RPL22L1, RPL23, RPL23A, RPL24, RPL26, RPL27, RPL27A, RPL28, RPL29, RPL3, RPL30, RPL31, RPL32, RPL34, RPL35, RPL35A, RPL36, RPL36A, RPL36AL, RPL38, RPL4, RPL5, RPL6, RPL7, RPL7A, RPL8, RPLP0, RPN1, RPN2, RPP30, RPS11, RPS12, RPS13, RPS14, RPS15A, RPS16, RPS17, RPS18, RPS19, RPS2, RPS20, RPS21, RPS23, RPS25, RPS27, RPS27A, RPS27L, RPS28, RPS29, RPS3, RPS3A, RPS4X, RPS5, RPS6, RPS6KA3, RPS7, RPS8, RPS9, RPSA, RRAS, RRAS2, RRBP1, RRM1, RRM2B, RRP1, RRP12, RRP1B, RRP7A, RRP8, RRS1, RSF1, RSL1D1, RSRC1, RSRC2, RTCB, RTF2, RTN3, RTN4, RTN4RL2, RTRAF, RUFY1, RUSF1, RUVBL1, RUVBL2, S100A10, S100A11, S100A16, S100A3, S100A4, S100A6, S100A9, S1PR3, SAAL1, SACK1H, SACM1L, SAE1, SAFB2, SAMHD1, SAMM50, SAP18, SAR1A, SARNP, SARS2, SART3, SBDS, SCAF11, SCAMP1, SCAMP3, SCARB1, SCCPDH, SCD, SCFD1, SCFD2, SCLY, SCML2, SCO1, SCO2, SCP2, SCPEP1, SCRIB, SCRN1, SCYL2, SDHA, SDSL, SEC11A, SEC13, SEC16A, SEC22B, SEC23A, SEC23B, SEC23IP, SEC24B, SEC24C, SEC31A, SEC61A1, SEC61B, SEC62, SEC63, SEH1L, SEL1L, SELENBP1, SENP3, SENP6, SEPTIN7, SEPTIN9, SERBP1, SERPINB1, SERPINB6, SERPINH1, SET, SF1, SF3A1, SF3A2, SF3A3, SF3B1, SF3B2, SF3B3, SF3B6, SFN, SFPQ, SFT2D2, SFT2D3, SFXN1, SFXN3, SGPL1, SGPP1, SH3BGR, SH3BP4, SH3GL1, SH3GLB1, SH3GLB2, SH3PXD2B, SHMT2, SHPK, SHTN1, SIN3A, SIPA1, SIPA1L3, SIRT5, SKIC2, SKIC3, SKP1, SLC12A2, SLC16A2, SLC16A3, SLC16A7, SLC1A5, SLC22A3, SLC25A1, SLC25A10, SLC25A11, SLC25A12, SLC25A13, SLC25A15, SLC25A20, SLC25A24, SLC25A3, SLC25A4, SLC25A5, SLC27A2, SLC27A4, SLC29A1, SLC2A1, SLC30A1, SLC30A5, SLC30A7, SLC33A1, SLC35A4, SLC35B2, SLC35F6, SLC38A1, SLC38A2, SLC39A10, SLC39A6, SLC39A7, SLC3A2, SLC47A1, SLC4A1AP, SLC4A7, SLC52A2, SLC67A1, SLC6A6, SLC75A1, SLC7A1, SLC7A11, SLC7A5, SLCO3A1, SLIRP, SLK, SMAD2, SMAD3, SMARCA1, SMARCA5, SMARCC2, SMC1A, SMC2, SMC3, SMC4, SMC5, SMCHD1, SMNDC1, SMPD4, SMYD5, SND1, SNRNP200, SNRNP27, SNRNP40, SNRNP70, SNRPB, SNRPB2, SNRPC, SNRPD2, SNRPD3, SNU13, SNUPN, SNW1, SNX1, SNX5, SNX6, SNX9, SOAT1, SON, SORD, SPAG5, SPAG9, SPART, SPATA20, SPATS2L, SPCS1, SPCS2, SPCS3, SPECC1, SPR, SPTAN1, SPTBN1, SPTLC1, SPTLC2, SQOR, SQSTM1, SRC, SREK1, SREK1IP1, SRGAP1, SRGAP2, SRI, SRM, SRP14, SRP19, SRP54, SRP68, SRP72, SRP9, SRPK1, SRPRA, SRPRB, SRRM1, SRRM2, SRRT, SRSF1, SRSF10, SRSF11, SRSF2, SRSF3, SRSF4, SRSF5, SRSF6, SRSF7, SRSF9, SRXN1, SSB, SSBP1, SSR1, SSR3, SSR4, SSRP1, SSU72, STAG2, STAMBP, STARD7, STAT1, STAT3, STAU1, STAU2, STEAP3, STIM1, STIM2, STIP1, STK24, STK39, STOM, STOML2, STRA6, STRAP, STRN4, STT3A, STT3B, STUB1, STX17, STX5, STXBP1, STXBP3, SUB1, SUCLA2, SUCLG1, SUCLG2, SUGP2, SUGT1, SULT6B1, SUMO1, SUMO2, SUN1, SUPT16H, SYAP1, SYMPK, SYNCRIP, SYNE1, SYNGR2, SYS1, TACC1, TAGLN2, TALDO1, TAP1, TAP2, TAPBP, TARBP1, TARDBP, TARS1, TARS2, TASOR, TBC1D15, TBC1D2B, TBCB, TBCC, TBCD, TBCE, TBL2, TBL3, TBXAS1, TCEA1, TCOF1, TCP1, TDP2, TDRKH, TECR, TENT4B, TES, TEX10, TEX264, TFAM, TFB2M, TFG, TFRC, TGM2, TGOLN2, THEM6, THG1L, THOC1, THOC2, THOC3, THOC6, THOP1, THRAP3, THUMPD3, TIAL1, TIMCC, TIMM17A, TIMM17B, TIMM21, TIMM29, TIMM44, TIMM50, TIMMDC1, TIPRL, TJP1, TK1, TKFC, TKT, TLCD3A, TLN1, TM4SF1, TM4SF20, TM9SF1, TM9SF2, TM9SF3, TM9SF4, TMCO1, TMED2, TMED3, TMED9, TMEM11, TMEM126A, TMEM128, TMEM160, TMEM177, TMEM205, TMEM209, TMEM214, TMEM230, TMEM245, TMEM263, TMEM33, TMEM51, TMEM65, TMEM97, TMOD3, TMPO, TMT1B, TMTC3, TMUB1, TMUB2, TMX1, TMX2, TMX3, TMX4, TNFAIP2, TNPO1, TNPO3, TNS3, TNS4, TOMM40, TOMM70, TOP1, TOP2A, TOP2B, TOR1AIP1, TOR1AIP2, TOR4A, TP53BP1, TP53I11, TPD52L1, TPD52L2, TPI1, TPM2, TPM4, TPP2, TPR, TPT1, TPX2, TRA2B, TRABD, TRAF2, TRAM1, TRAP1, TRAPPC2L, TRAPPC6B, TRAPPC8, TRIM16, TRIM21, TRIM25, TRIM28, TRIM4, TRIM47, TRIM56, TRIM65, TRIP12, TRIP13, TRIP6, TRIR, TRMT1, TRMT10C, TRMT1L, TRMT6, TRUB1, TSEN15, TSFM, TSG101, TSLIG3B, TSN, TSPAN14, TSPAN4, TSPAN6, TSPAN8, TSPO, TSR1, TTC1, TTC33, TTC4, TTLL12, TTYH3, TUBA4A, TUBA4B, TUBB, TUBB2A, TUBB3, TUBB4B, TUBB6, TUFM, TUSC3, TWF1, TWF2, TXLNA, TXLNG, TXN, TXNDC12, TXNDC5, TXNL1, TXNRD1, TYSND1, U2AF1, U2AF2, U2SURP, UACA, UBA1, UBA2, UBA3, UBA6, UBAP2, UBAP2L, UBE2D2, UBE2D3, UBE2E1, UBE2I, UBE2K, UBE2L3, UBE2M, UBE2T, UBE3A, UBE3C, UBE4A, UBFD1, UBL5, UBR4, UBTF, UBXN4, UCHL1, UCHL5, UCK2, UEVLD, UFC1, UFL1, UFM1, UGDH, UGGT1, UGP2, UGT1A6, UGT1A7, UHRF1, UHRF2, UMAD1, UMPS, UNC45A, UNC93B1, UPF1, UPP1, UQCC1, UQCRC1, UQCRC2, URB1, USO1, USP10, USP14, USP15, USP3, USP5, USP7, USP9X, UTP11, UTP14A, UTP18, UTP20, UTP23, UTP4, UTP6, VAMP7, VAPA, VAPB, VARS1, VASP, VAT1, VBP1, VCAN, VCL, VCP, VCPIP1, VDAC1, VDAC2, VDAC3, VEZT, VIM, VKORC1, VKORC1L1, VMP1, VPS13A, VPS13C, VPS16, VPS26B, VPS29, VPS35, VPS51, VRK1, VRK2, VTA1, VWA8, WARS1, WASHC5, WBP2, WDFY1, WDPCP, WDR1, WDR18, WDR26, WDR3, WDR33, WDR36, WDR43, WDR55, WDR62, WDR73, WDR74, WDR75, WDR77, WDR82, WFS1, WNK1, WTAP, XIAP, XPO1, XPO5, XPO7, XPR1, XRCC5, XRCC6, XRN2, YARS1, YARS2, YBX1, YEATS4, YES1, YIF1B, YIPF5, YKT6, YLPM1, YTHDF2, YWHAB, YWHAE, YWHAG, YWHAH, YWHAQ, YWHAZ, ZC3H11A, ZC3H14, ZC3H18, ZC3H4, ZC3HAV1, ZC3HAV1L, ZC3HC1, ZCCHC17, ZDHHC13, ZFAND6, ZFHX3, ZFR, ZMPSTE24, ZMYND8, ZNF207, ZNF281, ZNF326, ZNF512, ZNF598, ZNF638, ZNHIT2
Column: CPZ1-5-0-s001.xlsx-Sheet1-Genes

Paper: PMC12507076
